Paper: PMC11368877 (part 1 of 4)
Gene lists read by software from the paper's tables and supplementary files (Rummagene). Names were converted to human gene symbols, whatever the organism studied; row order is not kept.

Column: Table1.xlsx-TFs-Mapped_IDs
Genes (33): BMAL2, BZW2, DLX5, E2F1, E2F3, EPAS1, ETV4, FOXE1, FOXF1, FOXM1, GPRASP1, HLF, HMGA1, HMGB3, HOXA10, HOXC6, ID4, KLF2, KLF4, MEIS1, MNDA, MYBL2, PKNOX2, RFX2, SOX12, SOX17, SOX4, TAL1, TBX4, TCF21, TCF3, ZBTB16, ZFP64

Column: Table1.xlsx-LCUPDEGS7-GENE
Genes (932): A2M, AARS1, ABCA12, ABCA3, ABCA6, ABCA8, ABCA9, ABI3BP, ABLIM3, ACACB, ACADL, ACE, ACOXL, ACSL1, ACSS3, ACTG2, ACTL6A, ACTN2, ACVRL1, ADAMTS1, ADAMTS8, ADAMTSL3, ADARB1, ADCY4, ADCY9, ADCYAP1R1, ADH1A, ADH1B, ADORA2B, ADRB1, ADRB2, AGRP, AGTPBP1, AGTR1, AHCY, ALDH18A1, ALDH1A2, ALDH2, ALDH3B1, ALDOA, ALDOC, ALG3, ALOX5, ALOX5AP, ALPL, ANG, ANGPT1, ANGPTL7, ANKRD1, ANXA3, AOC3, AOX1, AP1S1, APBB1, APBB2, APEX1, APOL3, AQP4, ARHGAP18, ARHGAP6, ARHGEF15, ARHGEF5, ARHGEF6, ASF1B, ASPA, ASPM, ATAD2, ATF3, ATIC, ATP1A2, AURKA, AURKB, B3GNT3, B4GALT2, BIK, BIN2, BIRC5, BLM, BMAL2, BMERB1, BMP2, BMP5, BPHL, BRCA1, BTK, BUB1, BUB1B, BZW2, C14orf132, C1QB, C1QBP, C1QTNF7, C1orf115, C1orf116, C1orf21, C5AR1, C6, C7, CA2, CA4, CA9, CAB39L, CACNA2D2, CAD, CALCOCO1, CALCRL, CALML3, CAMK2N1, CAND1, CAPN9, CASK, CASQ2, CAT, CAV1, CAV2, CBFA2T3, CBLC, CBX7, CCDC102B, CCDC68, CCDC69, CCN1, CCN5, CCNA2, CCNB1, CCNB2, CCNE1, CCNE2, CCNF, CCT3, CCT4, CCT5, CCT7, CD33, CD36, CD52, CD55, CD69, CD83, CD93, CDC20, CDC25A, CDC6, CDC7, CDCA3, CDCA4, CDCA5, CDCA7, CDCA8, CDCP1, CDH19, CDH3, CDH5, CDK4, CDKN3, CDO1, CENPA, CENPE, CENPF, CENPI, CENPM, CENPN, CENPO, CEP55, CFD, CFTR, CHAF1A, CHAF1B, CHEK1, CHEK2, CHIA, CHPF, CHRDL1, CHRNA5, CIRBP, CIT, CKAP2, CKAP4, CKAP5, CKS2, CLDN18, CLDN5, CLEC1A, CLEC3B, CLIC3, CLIC5, CLXN, CNIH4, CNN1, CNTNAP2, COBL, COL10A1, COL11A1, COL17A1, COL1A1, COL5A1, COL5A2, COL7A1, COLEC12, CORO2B, COX6B1, COX7A1, CPA3, CPB2, CPEB3, CPVL, CRABP2, CRBN, CRYM, CSE1L, CSTA, CTDSPL, CTHRC1, CTSO, CTSS, CX3CR1, CXCL12, CXCL13, CXCL2, CYB5A, CYBB, CYC1, CYP27A1, CYP4B1, DAPK2, DBN1, DDAH1, DENND2A, DENND3, DEPDC1, DES, DGUOK, DIRAS3, DIXDC1, DLC1, DLGAP5, DLX5, DNAI1, DNAJA3, DNMT1, DOCK4, DOCK6, DOP1A, DPEP2, DPYSL2, DSC2, DSCC1, DSG2, DSP, DTL, DTX2, DUOX1, DUSP1, E2F1, E2F3, E2F8, ECRG4, ECT2, EDN1, EDNRB, EEF1A2, EFCC1, EFNA4, EFNB1, EGLN3, EGR1, EIF2AK1, EIF4EBP1, EIF4G1, ELMO1, EMCN, EML1, EMP2, ENG, ENO1, ENO2, ENPP4, ENTREP1, EPAS1, EPN3, EPRS1, ERBB4, ERCC6L, ESPL1, ESRP1, ETV4, EXO1, EZH2, F8, FABP4, FAM107A, FAM162A, FAM184A, FANCE, FANCG, FANCI, FAP, FAR2, FARSA, FBLN5, FCER1A, FCN1, FCN3, FEN1, FERMT1, FEZ1, FGFR4, FGL2, FGR, FHL1, FHL5, FIRRM, FKBP3, FKBP4, FLAD1, FLI1, FLRT3, FMO2, FMO5, FOLR1, FOS, FOSB, FOXE1, FOXF1, FOXM1, FRMD4A, FRMD4B, FUT2, FUT3, FXR1, FXYD6, FYCO1, FZD3, FZD4, GAB1, GAD1, GADD45B, GARS1, GART, GAS7, GATA2, GATA6, GFPT1, GGCT, GGH, GIMAP4, GIMAP5, GIMAP6, GINS1, GINS2, GINS3, GINS4, GIPC2, GLRX, GMNN, GNA14, GNG11, GNG4, GOLT1B, GORASP2, GPA33, GPD1, GPD1L, GPI, GPM6A, GPM6B, GPR87, GPRASP1, GPRC5A, GPX2, GPX3, GREM1, GRK5, GYPC, H1-0, H2AZ1, H2BC5, HBB, HBEGF, HDAC1, HDAC2, HDGF, HEG1, HIGD1B, HJURP, HK3, HLA-E, HLF, HMGA1, HMGB3, HMMR, HNMT, HNRNPAB, HOXA10, HOXC6, HPRT1, HROB, HSD17B6, HSPB6, HSPB8, HYAL1, IARS1, ICAM2, ID2, ID4, IFT57, IGSF10, IL16, IL18RAP, IL20RA, IL33, ILF2, IQSEC1, IRAK1, IRAK3, ITGA1, ITGA8, ITGB4, ITIH5, ITM2A, ITPKA, ITPR1, JAM2, JUP, KCNA5, KCNK3, KCNT2, KDELR1, KDM5B, KDR, KIF11, KIF14, KIF15, KIF17, KIF18B, KIF1C, KIF20A, KIF22, KIF23, KIF2C, KIF3C, KIF4A, KIFC1, KLF2, KLF4, KLF6, KLK8, KLRF1, KMO, KNTC1, KRT16, KRT19, LAD1, LAMA4, LAMB3, LAMP3, LAPTM4B, LCP1, LDB2, LDB3, LDLR, LEPR, LGI4, LHX6, LIFR, LIMCH1, LIMS2, LMCD1, LMNB1, LMNB2, LMO2, LMOD1, LONRF3, LOXL2, LRP8, LRRC15, LRRC32, LRRC36, LRRC49, LSM2, LSR, LST1, LTA4H, LTBP4, LYPD3, LYVE1, MAD2L1, MAFF, MAGED1, MAGEF1, MAMDC2, MAN1C1, MAOB, MAP1LC3C, MAPK13, MAPK6, MARCKSL1, MARCO, MARK1, MARS1, MB, MCM10, MCM2, MCM3, MCM4, MCM5, MCM6, MCM7, MDH2, MED20, MEIS1, MELK, MFAP2, MFAP4, MGAT3, MGLL, MGP, MITF, MKI67, MLF2, MLLT11, MLPH, MME, MMP1, MMP11, MMP14, MMP19, MMP9, MMRN1, MMRN2, MND1, MNDA, MRPL3, MSH2, MSH6, MSR1, MSRA, MT1M, MTHFD2, MYBL2, MYCT1, MYH10, MYL9, MYO5C, MYOC, NCALD, NCAPD2, NCAPD3, NCAPG, NCAPG2, NCAPH, NCF2, NDC80, NDRG2, NDUFS6, NEDD9, NEGR1, NEIL3, NEK2, NES, NETO2, NHERF2, NIPSNAP1, NME1, NME4, NOC2L, NOP2, NOSTRIN, NOTCH4, NPM3, NPR1, NPR3, NQO1, NR2F1, NR3C2, NR4A1, NR4A3, NTAQ1, NTRK2, NTRK3, NUDT1, NUF2, NUP155, NUSAP1, NXF3, NXPH4, OIP5, OLA1, OLR1, PABPC3, PAFAH1B3, PAICS, PAK6, PALMD, PAPSS2, PARP1, PAX9, PBK, PCNA, PCOLCE2, PDE2A, PDE5A, PDE8B, PDIA6, PDK1, PDK4, PDZD2, PDZRN4, PERP, PFN2, PGBD5, PGD, PHACTR2, PI15, PIK3R1, PIMREG, PIP5K1B, PKMYT1, PKNOX2, PLA1A, PLA2G1B, PLAC8, PLAGL1, PLAU, PLCB4, PLCE1, PLCL1, PLK1, PLK4, PLLP, PLOD1, PLOD2, PLP2, PLSCR4, PLXNA1, PMAIP1, PODXL, POLA2, POLB, POLD2, POLE, POLE2, POLQ, POLR2D, PPARG, PPAT, PPFIA4, PPIF, PPM1G, PPME1, PPP1R14B, PPP1R15A, PPP1R3C, PPP2R3A, PRAME, PRC1, PRDX2, PRDX4, PRIM2, PRKCE, PRKDC, PRMT1, PROS1, PRPF19, PRUNE2, PRX, PSAT1, PSMC4, PSMD2, PSMD8, PTDSS1, PTGDS, PTGER2, PTGER4, PTH1R, PTHLH, PTPN21, PTPRB, PTPRF, PTPRM, PTTG1, PUS7, PYCR1, PZP, RAB11FIP1, RAB15, RAB38, RACGAP1, RAD51AP1, RAD54B, RAD54L, RAE1, RAI2, RAMP2, RAMP3, RANGAP1, RAPGEF4, RARA, RASIP1, RASL12, RBMS3, RBPMS, RCC1, REEP1, RETN, RFC2, RFC3, RFC4, RFWD3, RFX2, RGCC, RGL1, RGN, RGS5, RHOJ, RIT1, RNASEH2A, RNF187, ROBO4, RPGR, RPL39L, RPL8, RRAD, RRM1, RRM2, RRP1, RSPO1, RSRC1, RTN1, S100A4, S1PR1, SACK1A, SAMHD1, SASH1, SCGB1A1, SDC1, SEC14L3, SEC61A1, SECISBP2L, SELENBP1, SELENOP, SELP, SEMA3G, SEMA5A, SERPINB6, SERPINE2, SERPINH1, SESN1, SF3B3, SFN, SFTPD, SFXN1, SGCA, SGCG, SGMS2, SH3GL3, SHC1, SHMT2, SKA1, SKP2, SLC12A8, SLC14A1, SLC15A2, SLC16A5, SLC19A3, SLC1A1, SLC1A4, SLC22A3, SLC27A3, SLC2A1, SLC31A2, SLC34A2, SLC35B1, SLC39A8, SLC3A2, SLC6A16, SLC6A4, SLC6A8, SLC7A1, SLC7A5, SLCO2A1, SLIT2, SLIT3, SLPI, SMAD6, SMARCA2, SMARCB1, SMPDL3B, SNRPD1, SOBP, SOD3, SORBS3, SOX12, SOX17, SOX4, SPAG5, SPARCL1, SPATS2, SPC25, SPINT2, SPOCK2, SPP1, SPRR1A, SPRR1B, SPRR3, SPTBN2, SRD5A1, SRM, SRPK1, SRPRB, SRPX, SSR4, SSRP1, STARD13, STARD8, STAT5A, STEAP3, STIL, STIP1, STMN1, STOM, STX11, STX2, STXBP6, SULF1, SVEP1, SYNE1, SYNM, SYT1, TACC1, TACC3, TAL1, TAMALIN, TARBP1, TARS1, TBC1D4, TBX2, TBX4, TCEAL2, TCF21, TCF3, TEK, TEKT1, TFAP2A, TFAP2C, TFF3, TGFBR2, TGFBR3, TGM2, THBD, THBS2, THY1, TIE1, TIMELESS, TIMM8A, TK1, TLR3, TM6SF1, TMC5, TMEM100, TMEM106C, TMEM132A, TMEM14A, TMEM158, TMEM47, TMPRSS4, TMT1A, TNFRSF21, TNNC1, TNS1, TNXB, TOMM40, TOP2A, TOP6BL, TOPBP1, TOX3, TPBG, TPD52, TPPP, TPPP3, TPX2, TRAF4, TRHDE, TROAP, TRPC6, TRPV2, TSC22D3, TSFM, TSPAN12, TTC29, TTF2, TTK, TTLL12, TTLL7, TUBA1C, TUBA4A, TUBB6, TUBG1, TYMS, TYROBP, UBE2C, UBE2L3, UBE2T, UCHL1, UCK2, UNG, USP39, VARS1, VAT1, VCAN, VIPR1, VNN2, VRK1, VSIG2, VSIG4, VWA3A, VWF, WASF1, WDR12, WDR19, WFDC1, WNT1, WNT5A, WWC2, YKT6, ZBTB16, ZFP36, ZFP64, ZMYND10, ZNF423, ZWILCH, ZWINT

Column: Table1.xlsx-LCUPDEGS7-GENE_SYMBOL
Genes (417): AARS1, ABCA12, ACTL6A, AHCY, ALDH18A1, ALDOA, ALDOC, ALG3, AP1S1, APEX1, ASF1B, ASPM, ATAD2, ATIC, AURKA, AURKB, B4GALT2, BIK, BIRC5, BLM, BMAL2, BRCA1, BUB1, BUB1B, BZW2, C1QBP, CA9, CAD, CALML3, CAND1, CASK, CBLC, CCNA2, CCNB1, CCNB2, CCNE1, CCNE2, CCNF, CCT3, CCT4, CCT5, CCT7, CDC20, CDC25A, CDC6, CDC7, CDCA3, CDCA4, CDCA5, CDCA7, CDCA8, CDCP1, CDH3, CDK4, CDKN3, CENPA, CENPE, CENPF, CENPI, CENPM, CENPN, CENPO, CEP55, CHAF1A, CHAF1B, CHEK1, CHEK2, CHPF, CHRNA5, CIT, CKAP2, CKAP4, CKAP5, CKS2, CNTNAP2, COL10A1, COL11A1, COL17A1, COL1A1, COL5A1, COL5A2, COL7A1, COX6B1, CRABP2, CSE1L, CTHRC1, CXCL13, CYC1, DBN1, DEPDC1, DGUOK, DLGAP5, DLX5, DNAJA3, DNMT1, DSCC1, DSG2, DSP, DTL, E2F1, E2F3, ECT2, EEF1A2, EIF2AK1, EIF4EBP1, EIF4G1, ENO1, ENO2, EPN3, EPRS1, ERCC6L, ESPL1, ESRP1, ETV4, EXO1, EZH2, FAM162A, FANCE, FANCG, FANCI, FAP, FARSA, FEN1, FERMT1, FIRRM, FKBP3, FKBP4, FLAD1, FOXE1, FOXM1, FXR1, GARS1, GART, GFPT1, GGCT, GGH, GINS1, GINS2, GINS3, GINS4, GMNN, GNG4, GOLT1B, GORASP2, GPI, GPR87, GPX2, GREM1, H1-0, H2AZ1, H2BC5, HDAC1, HDAC2, HDGF, HJURP, HMGA1, HMGB3, HMMR, HNRNPAB, HOXA10, HOXC6, HPRT1, HROB, IARS1, ILF2, IRAK1, ITGB4, ITPKA, JUP, KDELR1, KDM5B, KIF11, KIF14, KIF15, KIF18B, KIF20A, KIF22, KIF23, KIF2C, KIF3C, KIF4A, KIFC1, KLK8, KNTC1, KRT16, LAD1, LAPTM4B, LMNB1, LMNB2, LOXL2, LRP8, LRRC15, LSM2, LSR, LYPD3, MAD2L1, MAGED1, MAGEF1, MAPK13, MAPK6, MARCKSL1, MARK1, MARS1, MCM10, MCM2, MCM3, MCM4, MCM5, MCM6, MCM7, MDH2, MED20, MELK, MFAP2, MKI67, MLF2, MLLT11, MMP1, MMP11, MMP14, MMP9, MND1, MRPL3, MSH2, MSH6, MTHFD2, MYBL2, NCAPD2, NCAPD3, NCAPG, NCAPG2, NCAPH, NDC80, NDUFS6, NEIL3, NEK2, NETO2, NIPSNAP1, NME1, NME4, NOC2L, NOP2, NPM3, NTAQ1, NUDT1, NUF2, NUP155, NUSAP1, NXPH4, OIP5, OLA1, PAFAH1B3, PAICS, PAK6, PARP1, PBK, PCNA, PDIA6, PDK1, PERP, PFN2, PGBD5, PI15, PIMREG, PKMYT1, PLAU, PLK1, PLK4, PLOD1, PLOD2, PLP2, PMAIP1, POLA2, POLB, POLD2, POLE, POLE2, POLQ, POLR2D, PPAT, PPFIA4, PPIF, PPM1G, PPME1, PPP1R14B, PPP2R3A, PRAME, PRC1, PRDX2, PRDX4, PRIM2, PRKDC, PRMT1, PRPF19, PSAT1, PSMC4, PSMD2, PSMD8, PTHLH, PTPRF, PTTG1, PUS7, PYCR1, RAB15, RAB38, RACGAP1, RAD51AP1, RAD54B, RAD54L, RAE1, RANGAP1, RCC1, RFC2, RFC3, RFC4, RFWD3, RNASEH2A, RNF187, RPL39L, RRM1, RRM2, RRP1, RSRC1, SACK1A, SDC1, SEC61A1, SERPINE2, SERPINH1, SF3B3, SFN, SFXN1, SHC1, SHMT2, SKA1, SKP2, SLC12A8, SLC1A4, SLC2A1, SLC35B1, SLC6A8, SLC7A1, SLC7A5, SMARCB1, SNRPD1, SOX12, SOX4, SPAG5, SPATS2, SPC25, SPINT2, SPP1, SPRR1A, SPRR1B, SPRR3, SPTBN2, SRD5A1, SRM, SRPK1, SRPRB, SSR4, SSRP1, STIL, STIP1, STMN1, SULF1, SYT1, TACC3, TARBP1, TARS1, TCF3, TFAP2A, TFAP2C, THBS2, THY1, TIMELESS, TIMM8A, TK1, TMEM106C, TMEM132A, TMEM14A, TMEM158, TMPRSS4, TNFRSF21, TOMM40, TOP2A, TOP6BL, TOPBP1, TPBG, TPD52, TPX2, TRAF4, TROAP, TSFM, TTF2, TTK, TTLL12, TUBA4A, TUBG1, TYMS, UBE2C, UBE2L3, UBE2T, UCHL1, UCK2, UNG, USP39, VARS1, VCAN, VRK1, WASF1, WDR12, WNT1, WNT5A, YKT6, ZFP64, ZWILCH, ZWINT

Column: Table1.xlsx-LCUPDEGS7-ALLUPS7DOWN8
Genes (604): AARS1, ABCA12, ABCA8, ACACB, ACADL, ACTG2, ACTL6A, ACTN2, ACVRL1, ADAMTS8, ADAMTSL3, ADH1B, ADRB1, ADRB2, AGTR1, AHCY, ALDH18A1, ALDOA, ALDOC, ALG3, ANGPT1, AOC3, AOX1, AP1S1, APEX1, AQP4, ARHGAP6, ASF1B, ASPA, ASPM, ATAD2, ATIC, AURKA, AURKB, B4GALT2, BIK, BIRC5, BLM, BMAL2, BMP5, BRCA1, BUB1, BUB1B, BZW2, C1QBP, C1QTNF7, C1orf115, CA2, CA4, CA9, CAB39L, CAD, CALML3, CAND1, CASK, CASQ2, CAV1, CAV2, CBLC, CCN5, CCNA2, CCNB1, CCNB2, CCNE1, CCNE2, CCNF, CCT3, CCT4, CCT5, CCT7, CD33, CD36, CDC20, CDC25A, CDC6, CDC7, CDCA3, CDCA4, CDCA5, CDCA7, CDCA8, CDCP1, CDH3, CDH5, CDK4, CDKN3, CDO1, CENPA, CENPE, CENPF, CENPI, CENPM, CENPN, CENPO, CEP55, CFD, CHAF1A, CHAF1B, CHEK1, CHEK2, CHPF, CHRDL1, CHRNA5, CIT, CKAP2, CKAP4, CKAP5, CKS2, CLDN18, CLEC1A, CLIC5, CLXN, CNN1, CNTNAP2, COBL, COL10A1, COL11A1, COL17A1, COL1A1, COL5A1, COL5A2, COL7A1, CORO2B, COX6B1, CPA3, CRABP2, CSE1L, CTHRC1, CXCL12, CXCL13, CYB5A, CYC1, CYP4B1, DBN1, DENND2A, DEPDC1, DES, DGUOK, DLGAP5, DLX5, DNAI1, DNAJA3, DNMT1, DPEP2, DSCC1, DSG2, DSP, DTL, DUOX1, DUSP1, E2F1, E2F3, E2F8, ECT2, EEF1A2, EIF2AK1, EIF4EBP1, EIF4G1, EMCN, ENG, ENO1, ENO2, ENPP4, EPAS1, EPN3, EPRS1, ERCC6L, ESPL1, ESRP1, ETV4, EXO1, EZH2, F8, FABP4, FAM107A, FAM162A, FAM184A, FANCE, FANCG, FANCI, FAP, FARSA, FBLN5, FCN3, FEN1, FERMT1, FEZ1, FGL2, FGR, FHL1, FHL5, FIRRM, FKBP3, FKBP4, FLAD1, FMO2, FOLR1, FOXE1, FOXF1, FOXM1, FUT3, FXR1, FZD4, GARS1, GART, GFPT1, GGCT, GGH, GIMAP6, GINS1, GINS2, GINS3, GINS4, GIPC2, GMNN, GNG11, GNG4, GOLT1B, GORASP2, GPD1, GPD1L, GPI, GPM6A, GPR87, GPRASP1, GPX2, GPX3, GREM1, GYPC, H1-0, H2AZ1, H2BC5, HBB, HDAC1, HDAC2, HDGF, HIGD1B, HJURP, HLF, HMGA1, HMGB3, HMMR, HNRNPAB, HOXA10, HOXC6, HPRT1, HROB, HSPB6, IARS1, ID4, IFT57, IGSF10, IL18RAP, IL33, ILF2, IRAK1, ITGA8, ITGB4, ITIH5, ITM2A, ITPKA, JAM2, JUP, KCNA5, KDELR1, KDM5B, KIF11, KIF14, KIF15, KIF18B, KIF20A, KIF22, KIF23, KIF2C, KIF3C, KIF4A, KIFC1, KLF2, KLF4, KLK8, KNTC1, KRT16, LAD1, LAMP3, LAPTM4B, LDB2, LDB3, LEPR, LIMS2, LMNB1, LMNB2, LMO2, LMOD1, LOXL2, LRP8, LRRC15, LRRC32, LRRC36, LSM2, LSR, LTBP4, LYPD3, LYVE1, MAD2L1, MAGED1, MAGEF1, MAMDC2, MAPK13, MAPK6, MARCKSL1, MARK1, MARS1, MCM10, MCM2, MCM3, MCM4, MCM5, MCM6, MCM7, MDH2, MED20, MEIS1, MELK, MFAP2, MFAP4, MGP, MKI67, MLF2, MLLT11, MMP1, MMP11, MMP14, MMP9, MMRN1, MMRN2, MND1, MNDA, MRPL3, MSH2, MSH6, MTHFD2, MYBL2, MYCT1, MYH10, MYL9, NCAPD2, NCAPD3, NCAPG, NCAPG2, NCAPH, NDC80, NDUFS6, NEIL3, NEK2, NETO2, NIPSNAP1, NME1, NME4, NOC2L, NOP2, NPM3, NPR3, NR2F1, NR4A3, NTAQ1, NUDT1, NUF2, NUP155, NUSAP1, NXPH4, OIP5, OLA1, PAFAH1B3, PAICS, PAK6, PALMD, PARP1, PBK, PCNA, PCOLCE2, PDE2A, PDE5A, PDE8B, PDIA6, PDK1, PDK4, PDZD2, PERP, PFN2, PGBD5, PI15, PIK3R1, PIMREG, PIP5K1B, PKMYT1, PKNOX2, PLAC8, PLAU, PLCE1, PLK1, PLK4, PLLP, PLOD1, PLOD2, PLP2, PMAIP1, PODXL, POLA2, POLB, POLD2, POLE, POLE2, POLQ, POLR2D, PPAT, PPFIA4, PPIF, PPM1G, PPME1, PPP1R14B, PPP2R3A, PRAME, PRC1, PRDX2, PRDX4, PRIM2, PRKDC, PRMT1, PRPF19, PRX, PSAT1, PSMC4, PSMD2, PSMD8, PTGER4, PTHLH, PTPRF, PTTG1, PUS7, PYCR1, PZP, RAB11FIP1, RAB15, RAB38, RACGAP1, RAD51AP1, RAD54B, RAD54L, RAE1, RAI2, RAMP3, RANGAP1, RASIP1, RBMS3, RCC1, RFC2, RFC3, RFC4, RFWD3, RFX2, RGN, RNASEH2A, RNF187, ROBO4, RPL39L, RRM1, RRM2, RRP1, RSPO1, RSRC1, RTN1, S1PR1, SACK1A, SAMHD1, SCGB1A1, SDC1, SEC14L3, SEC61A1, SELENBP1, SELP, SEMA5A, SERPINE2, SERPINH1, SF3B3, SFN, SFXN1, SGCA, SGCG, SHC1, SHMT2, SKA1, SKP2, SLC12A8, SLC14A1, SLC15A2, SLC19A3, SLC1A1, SLC1A4, SLC2A1, SLC35B1, SLC6A8, SLC7A1, SLC7A5, SLIT3, SLPI, SMARCB1, SNRPD1, SOX12, SOX17, SOX4, SPAG5, SPARCL1, SPATS2, SPC25, SPINT2, SPP1, SPRR1A, SPRR1B, SPRR3, SPTBN2, SRD5A1, SRM, SRPK1, SRPRB, SRPX, SSR4, SSRP1, STARD13, STARD8, STIL, STIP1, STMN1, STXBP6, SULF1, SYNM, SYT1, TACC3, TAL1, TARBP1, TARS1, TBX4, TCEAL2, TCF21, TCF3, TFAP2A, TFAP2C, THBS2, THY1, TIMELESS, TIMM8A, TK1, TMC5, TMEM100, TMEM106C, TMEM132A, TMEM14A, TMEM158, TMEM47, TMPRSS4, TNFRSF21, TNXB, TOMM40, TOP2A, TOP6BL, TOPBP1, TPBG, TPD52, TPPP3, TPX2, TRAF4, TRHDE, TROAP, TRPC6, TSFM, TSPAN12, TTF2, TTK, TTLL12, TTLL7, TUBA4A, TUBG1, TYMS, UBE2C, UBE2L3, UBE2T, UCHL1, UCK2, UNG, USP39, VARS1, VCAN, VIPR1, VRK1, VWF, WASF1, WDR12, WFDC1, WNT1, WNT5A, YKT6, ZBTB16, ZFP64, ZWILCH, ZWINT

Column: Table1.xlsx-LCUPDEGS7-Unnamed_7
Genes (602): AARS1, ABCA12, ABCA8, ACACB, ACADL, ACTG2, ACTL6A, ACTN2, ACVRL1, ADAMTS8, ADAMTSL3, ADH1B, ADRB1, ADRB2, AGTR1, AHCY, ALDH18A1, ALDOA, ALDOC, ALG3, ANGPT1, AOC3, AOX1, AP1S1, APEX1, AQP4, ARHGAP6, ASF1B, ASPA, ASPM, ATAD2, ATIC, AURKA, AURKB, B4GALT2, BIK, BIRC5, BLM, BMAL2, BMP5, BRCA1, BUB1, BUB1B, BZW2, C1QBP, C1QTNF7, C1orf115, CA2, CA4, CA9, CAB39L, CAD, CALML3, CAND1, CASK, CASQ2, CAV1, CAV2, CBLC, CCN4, CCN5, CCNA2, CCNB1, CCNB2, CCNE1, CCNE2, CCNF, CCT3, CCT4, CCT5, CCT7, CD33, CD36, CDC20, CDC25A, CDC6, CDC7, CDCA3, CDCA4, CDCA5, CDCA7, CDCA8, CDCP1, CDH3, CDH5, CDK4, CDKN3, CDO1, CENPA, CENPE, CENPF, CENPI, CENPM, CENPN, CENPO, CEP55, CFD, CHAF1A, CHAF1B, CHEK1, CHEK2, CHPF, CHRDL1, CHRNA5, CIT, CKAP2, CKAP4, CKAP5, CKS2, CLDN18, CLEC1A, CLIC5, CLXN, CNN1, CNTNAP2, COBL, COL10A1, COL11A1, COL17A1, COL1A1, COL5A1, COL5A2, COL7A1, CORO2B, COX6B1, CPA3, CRABP2, CSE1L, CTHRC1, CXCL12, CXCL13, CYB5A, CYC1, CYP4B1, DBN1, DENND2A, DEPDC1, DES, DGUOK, DLGAP5, DLX5, DNAI1, DNAJA3, DNMT1, DPEP2, DSCC1, DSG2, DSP, DTL, DUOX1, DUSP1, E2F1, E2F3, E2F8, ECT2, EEF1A2, EIF2AK1, EIF4EBP1, EIF4G1, EMCN, ENG, ENO1, ENO2, ENPP4, EPAS1, EPN3, EPRS1, ERCC6L, ESPL1, ESRP1, ETV4, EXO1, EZH2, F8, FABP4, FAM107A, FAM162A, FAM184A, FANCE, FANCG, FANCI, FAP, FARSA, FBLN5, FCN3, FEN1, FERMT1, FEZ1, FGL2, FGR, FHL1, FHL5, FIRRM, FKBP3, FKBP4, FLAD1, FMO2, FOLR1, FOXE1, FOXF1, FOXM1, FUT3, FXR1, FZD4, GART, GFPT1, GGCT, GGH, GIMAP6, GINS1, GINS2, GINS3, GINS4, GIPC2, GMNN, GNG11, GNG4, GOLT1B, GORASP2, GPD1, GPD1L, GPI, GPM6A, GPR87, GPRASP1, GPX2, GPX3, GREM1, GYPC, H1-0, H2AZ1, H2BC5, HBB, HDAC1, HDAC2, HDGF, HIGD1B, HJURP, HLF, HMGA1, HMGB3, HMMR, HNRNPAB, HOXA10, HOXC6, HPRT1, HROB, HSPB6, IARS1, ID4, IFT57, IGSF10, IL18RAP, IL33, ILF2, IRAK1, ITGA8, ITGB4, ITIH5, ITM2A, ITPKA, JAM2, JUP, KCNA5, KDELR1, KDM5B, KIF11, KIF14, KIF15, KIF18B, KIF20A, KIF22, KIF23, KIF2C, KIF3C, KIF4A, KIFC1, KLF2, KLF4, KLK8, KNTC1, KRT16, LAD1, LAMP3, LAPTM4B, LDB2, LDB3, LEPR, LIMS2, LMNB1, LMNB2, LMO2, LMOD1, LOXL2, LRP8, LRRC15, LRRC32, LRRC36, LSM2, LSR, LTBP4, LYPD3, LYVE1, MAD2L1, MAGED1, MAGEF1, MAMDC2, MAPK13, MAPK6, MARCKSL1, MARK1, MCM10, MCM2, MCM3, MCM4, MCM5, MCM6, MCM7, MDH2, MED20, MEIS1, MELK, MFAP2, MFAP4, MGP, MKI67, MLF2, MLLT11, MMP1, MMP11, MMP14, MMP9, MMRN1, MMRN2, MND1, MNDA, MRPL3, MSH2, MSH6, MTHFD2, MYBL2, MYCT1, MYH10, MYL9, NCAPD2, NCAPD3, NCAPG, NCAPG2, NCAPH, NDC80, NDUFS6, NEIL3, NEK2, NETO2, NIPSNAP1, NME1, NME4, NOC2L, NOP2, NPM3, NPR3, NR2F1, NR4A3, NTAQ1, NUDT1, NUF2, NUP155, NUSAP1, NXPH4, OIP5, OLA1, PAFAH1B3, PAICS, PAK6, PALMD, PARP1, PBK, PCNA, PCOLCE2, PDE2A, PDE5A, PDE8B, PDIA6, PDK1, PDK4, PDZD2, PERP, PFN2, PGBD5, PI15, PIK3R1, PIMREG, PIP5K1B, PKMYT1, PKNOX2, PLAC8, PLAU, PLCE1, PLK1, PLK4, PLLP, PLOD1, PLOD2, PLP2, PMAIP1, PODXL, POLA2, POLB, POLD2, POLE, POLE2, POLQ, POLR2D, PPAT, PPFIA4, PPIF, PPM1G, PPME1, PPP1R14B, PPP2R3A, PRAME, PRC1, PRDX2, PRDX4, PRIM2, PRKDC, PRMT1, PRPF19, PRX, PSAT1, PSMC4, PSMD2, PSMD8, PTGER4, PTHLH, PTPRF, PTTG1, PUS7, PYCR1, PZP, RAB11FIP1, RAB15, RAB38, RACGAP1, RAD51AP1, RAD54B, RAD54L, RAE1, RAI2, RAMP3, RANGAP1, RASIP1, RBMS3, RCC1, RFC2, RFC3, RFC4, RFWD3, RFX2, RGN, RNASEH2A, RNF187, ROBO4, RPL39L, RRM1, RRM2, RRP1, RSPO1, RSRC1, RTN1, S1PR1, SACK1A, SAMHD1, SCGB1A1, SDC1, SEC14L3, SEC61A1, SELENBP1, SELP, SEMA5A, SERPINE2, SERPINH1, SF3B3, SFN, SFXN1, SGCA, SGCG, SHC1, SHMT2, SKA1, SKP2, SLC12A8, SLC14A1, SLC15A2, SLC19A3, SLC1A1, SLC1A4, SLC2A1, SLC35B1, SLC6A8, SLC7A1, SLC7A5, SLIT3, SLPI, SMARCB1, SNRPD1, SOX12, SOX17, SOX4, SPAG5, SPARCL1, SPATS2, SPC25, SPINT2, SPP1, SPRR1A, SPRR1B, SPRR3, SPTBN2, SRD5A1, SRM, SRPK1, SRPRB, SRPX, SSR4, SSRP1, STARD13, STARD8, STIL, STIP1, STMN1, STXBP6, SULF1, SYNM, SYT1, TACC3, TAL1, TARBP1, TARS1, TBX4, TCEAL2, TCF21, TCF3, TFAP2A, TFAP2C, THBS2, THY1, TIMELESS, TIMM8A, TK1, TMC5, TMEM100, TMEM106C, TMEM132A, TMEM14A, TMEM158, TMEM47, TMPRSS4, TNFRSF21, TNXB, TOMM40, TOP2A, TOP6BL, TOPBP1, TPBG, TPD52, TPPP3, TPX2, TRAF4, TRHDE, TROAP, TRPC6, TSFM, TSPAN12, TTF2, TTK, TTLL12, TTLL7, TUBA4A, TUBG1, TYMS, UBE2C, UBE2L3, UBE2T, UCHL1, UCK2, UNG, USP39, VARS1, VCAN, VIPR1, VRK1, VWF, WASF1, WDR12, WFDC1, WNT5A, YKT6, ZBTB16, ZFP64, ZWILCH, ZWINT

Column: Table1.xlsx-LCUPDEGS7-Phosphoprotein
Genes (304): AARS1, ACTL6A, AHCY, ALDOA, ALDOC, ALG3, AP1S1, APEX1, ASF1B, ASPM, ATAD2, AURKA, AURKB, BIRC5, BLM, BRCA1, BUB1, BUB1B, BZW2, C1QBP, CA9, CAD, CAND1, CASK, CBLC, CCNA2, CCNB1, CCNB2, CCNE1, CCNE2, CCNF, CCT3, CCT4, CCT5, CDC20, CDC25A, CDC6, CDC7, CDCA3, CDCA5, CDCA7, CDCA8, CDCP1, CDK4, CENPA, CENPE, CENPF, CENPN, CENPO, CEP55, CHAF1A, CHAF1B, CHEK1, CHEK2, CIT, CKAP2, CKAP4, CKAP5, CNTNAP2, COL17A1, COL1A1, CSE1L, CYC1, DBN1, DEPDC1, DLGAP5, DLX5, DNAJA3, DNMT1, DSG2, DSP, DTL, E2F1, ECT2, EEF1A2, EIF2AK1, EIF4EBP1, EIF4G1, ENO1, ENO2, EPN3, EPRS1, ERCC6L, ESPL1, ESRP1, ETV4, EXO1, EZH2, FANCE, FANCG, FANCI, FARSA, FEN1, FERMT1, FIRRM, FKBP3, FKBP4, FLAD1, FOXE1, FOXM1, FXR1, GARS1, GART, GFPT1, GGCT, GINS2, GINS4, GMNN, GORASP2, GPI, H1-0, H2BC5, HDAC1, HDAC2, HDGF, HJURP, HMGA1, HMGB3, HMMR, HNRNPAB, HPRT1, HROB, IARS1, ILF2, IRAK1, ITGB4, ITPKA, JUP, KDELR1, KDM5B, KIF11, KIF14, KIF15, KIF18B, KIF20A, KIF22, KIF23, KIF2C, KIF4A, KIFC1, KNTC1, LAD1, LMNB1, LMNB2, LRP8, LSM2, LSR, MAD2L1, MAGED1, MAPK13, MAPK6, MARCKSL1, MARK1, MARS1, MCM10, MCM2, MCM3, MCM4, MCM5, MCM6, MCM7, MDH2, MELK, MKI67, MLF2, MLLT11, MMP1, MMP14, MSH2, MSH6, MYBL2, NCAPD2, NCAPD3, NCAPG, NCAPG2, NCAPH, NDC80, NEIL3, NEK2, NETO2, NIPSNAP1, NME1, NOC2L, NOP2, NPM3, NUF2, NUP155, NUSAP1, OIP5, PAFAH1B3, PAICS, PAK6, PARP1, PBK, PCNA, PDIA6, PDK1, PGBD5, PIMREG, PKMYT1, PLAU, PLK1, PLK4, PLOD2, POLA2, POLD2, POLE, PPFIA4, PPM1G, PPME1, PPP1R14B, PRAME, PRC1, PRDX2, PRIM2, PRKDC, PRMT1, PSAT1, PSMC4, PSMD2, PSMD8, PTPRF, PTTG1, PUS7, PYCR1, RACGAP1, RAD51AP1, RAD54B, RAD54L, RAE1, RANGAP1, RCC1, RFC2, RFC3, RFWD3, RNASEH2A, RRM1, RRM2, RRP1, RSRC1, SACK1A, SDC1, SERPINH1, SF3B3, SFN, SHC1, SHMT2, SKP2, SLC1A4, SLC2A1, SLC35B1, SLC6A8, SLC7A5, SMARCB1, SPAG5, SPATS2, SPC25, SPP1, SPTBN2, SRPK1, SRPRB, SSRP1, STIL, STIP1, STMN1, SYT1, TACC3, TARBP1, TARS1, TCF3, TFAP2A, TFAP2C, THY1, TIMELESS, TIMM8A, TK1, TMEM132A, TOP2A, TOPBP1, TPBG, TPD52, TPX2, TRAF4, TROAP, TSFM, TTF2, TTK, TUBA4A, TUBG1, TYMS, UBE2C, UBE2T, UCHL1, UCK2, UNG, USP39, VARS1, VCAN, VRK1, WASF1, WDR12, YKT6, ZFP64, ZWILCH

Column: Table1.xlsx-LCUPDEGS7-Acetylation
Genes (165): AARS1, ACTL6A, AHCY, ALDOA, ALDOC, APEX1, ATIC, AURKB, BIRC5, BLM, BRCA1, BUB1B, BZW2, C1QBP, CAD, CAND1, CCNA2, CCNB1, CCT3, CCT4, CCT5, CCT7, CDC20, CDK4, CENPF, CHAF1B, CIT, CKAP4, CKAP5, CKS2, COX6B1, CSE1L, DBN1, DGUOK, DNAJA3, DNMT1, DTL, E2F1, ECT2, EEF1A2, EIF4EBP1, EIF4G1, ENO1, ENO2, EPRS1, EXO1, FARSA, FEN1, FIRRM, FKBP3, FKBP4, FLAD1, FXR1, GARS1, GART, GINS2, GINS4, GMNN, GOLT1B, GPI, H1-0, H2AZ1, H2BC5, HDAC1, HDAC2, HDGF, HMGA1, HMGB3, HNRNPAB, HPRT1, IARS1, JUP, KDM5B, KIF11, KIF15, KIF20A, KIF2C, LMNB1, LMNB2, MAD2L1, MCM2, MCM3, MCM4, MCM5, MCM6, MCM7, MDH2, MKI67, MND1, MSH2, MSH6, MTHFD2, NCAPH, NDC80, NDUFS6, NIPSNAP1, NOP2, NPM3, NUF2, NUSAP1, OLA1, PAFAH1B3, PAICS, PARP1, PBK, PCNA, PFN2, PKMYT1, PLK1, PLK4, POLB, POLD2, POLQ, PPAT, PPIF, PPM1G, PPP1R14B, PRDX2, PRKDC, PRMT1, PRPF19, PSAT1, PSMC4, PSMD2, PTTG1, PUS7, PYCR1, RACGAP1, RAD54L, RANGAP1, RFC2, RFC3, RFC4, RNASEH2A, RRM1, SERPINH1, SFXN1, SHC1, SHMT2, SKA1, SKP2, SLC1A4, SLC2A1, SOX4, SPRR3, SPTBN2, SRM, SSRP1, STIL, STIP1, STMN1, TACC3, TARBP1, TARS1, TK1, TOP2A, TPX2, TTK, TUBA4A, UBE2C, UBE2L3, UCK2, UNG, VARS1, WDR12

Column: Table1.xlsx-LCUPDEGS7-Ubl_conjugation
Genes (132): AARS1, ACTL6A, ALDOA, APEX1, ATAD2, AURKA, AURKB, BIRC5, BLM, BMAL2, BRCA1, BUB1, BUB1B, CBLC, CCNA2, CCNB1, CCNE1, CCNF, CCT3, CCT5, CCT7, CDC20, CDC25A, CDC6, CDC7, CDCA3, CDCA5, CDCA7, CDCA8, CENPA, CENPE, CENPI, CHAF1A, CHEK1, CHEK2, CRABP2, DLGAP5, DNMT1, DTL, E2F1, ECT2, EIF4EBP1, ENO1, ENO2, ETV4, EZH2, FANCE, FANCI, FKBP4, FOXM1, FXR1, GINS2, GPI, H2AZ1, H2BC5, HDAC1, HDAC2, HDGF, HJURP, HMGA1, HNRNPAB, HPRT1, ILF2, IRAK1, KDM5B, KIF11, KIF22, KIF23, KIF2C, KIF4A, LAPTM4B, LMNB1, LMNB2, LRP8, MAPK6, MCM10, MCM2, MCM4, MCM7, MKI67, MLLT11, MSH2, MTHFD2, MYBL2, NCAPH, NME1, NOP2, NUP155, NUSAP1, PARP1, PBK, PCNA, PIMREG, PLK1, PLK4, POLB, PRKDC, PRMT1, PSMD8, PTTG1, RACGAP1, RAD51AP1, RANGAP1, RNF187, RRM2, SFN, SKP2, SLC7A5, SMARCB1, SNRPD1, SSR4, SSRP1, STIL, STIP1, TARS1, TCF3, TFAP2A, TFAP2C, TK1, TOP2A, TOPBP1, TPX2, TRAF4, TTF2, TYMS, UBE2C, UBE2L3, UBE2T, USP39, VRK1, WDR12, ZFP64
